Paper: PMC7374825
Source: Rummagene, which extracts columns of genes from supplementary tables. Genes are given as human symbols even where the study used another organism, and not in the table's order.

Column: 13287_2020_1823_MOESM2_ESM.docx-0-Table_S2_The_thirty-five_genes_belonging_to_the_single_stemness-related_gene_cluster_associated_with_age
Caption: upregulated expression patterns that occurred during cell proliferation and passaging. Three mRNA profiles (11, 1**2**)  Additional file 2 : Table S2. The thirty-five genes belonging to the single stemness-related gene cluster associated with age
Genes (35): RAB3D BCL2A1 ATP8B4 SHISA2 CALY INHBE CHAC1 C2CD4A PRKAA2 CDH4 EBI3 GUCY1A2 COL15A1 ITGA1 C3 SLC46A3 GPRIN3 HEPHL1 RIPOR3 ANOS1 SCG5 RRAD CLDN1 TPBGL SYNPO2 COXFA4L2 RIMBP3C BMP6 TCIM LAPTM5 CCDC69 TMEM151A ASS1 FMOD MEGF10

Column: 13287_2020_1823_MOESM1_ESM.docx-0-Table_S1_The_555_genes_belonging_to_the_5_stemness-related_gene_clusters_associated_with_cell_passages
Caption: In the STEM analysis, although **1**  Additional file 1 : Table S1. The 555 genes belonging to the 5 stemness-related gene clusters associated with cell passages
Genes (540): RASSF9 TNFRSF6B TMPO POLR3G IL1A CHTF18 LZTS1 PLEKHG4 H3C13 CENPH PIMREG BARD1 ITGA1 PCLAF IGFBP7 KIF15 STIL NUDT11 ATAD5 BIRC3 TPX2 ATP8B4 CCPG1 SAP30 GINS1 MCM8 MKI67 DDIAS RCAN1 FANCE PCNA KLHL28 KIF14 H2AJ TAGLN SPX ID1 H2AC17 GTSE1 RASD1 FBXO5 H2BC11 EGR1 SLMAP F11R MCM4 RGS3 CAMTA2 BNC1 NUP155 ITGA6 RUMY2 LAPTM5 CDCA5 MYLK2 CENPA CDC45 VEGFA PRKAA1 MVP PHETA1 LGALS3 HNRNPH1 H3C14 SGO2 KIF23 H4C2 TMEM221 MID2 ZNF763 AHCYL2 FOXM1 AFG2A FAM111B DBF4 CDX1 SPC24 KIF4A ASPM GUCY1A2 H1-3 POC1A SHCBP1 ZNF367 CTNNAL1 H1-5 NEK2 THSD1 H2AC11 TSTD3P RFC3 ACOT2 RSU1 RAD54B NRAS DSC3 MIS18A EHHADH C3 DNA2 DDX25 DIAPH3 MAGI3 CDC25B PCDHB13 C1QTNF1 BUB1 NEXN CDCA2 CFAP44 RFWD3 CAD ORAI3 SHMT1 JAM2 KNL1 INMT CARD10 DNAJB9 KIAA0319 ANLN BIRC5 RIN3 KCNMA1 RAB3D ZNF273 SLC46A3 H2BC13 PLAT FCRLA HNRNPH3 PAICS NEIL3 KIFC1 ULBP2 H2AC14 TUBA1C DEPDC1B E2F1 RACGAP1 RAD18 CENPU NDC80 CALY CDCA8 KIF20A SLC35F1 DDX10 CCNB2 FMO1 MXI1 FANCI DDX39A JMY H3C10 PASK MAP7D3 ARHGAP11A CDK1 TYMS WDR76 TMEM151A HAUS8 IQCC CENATAC ESCO2 FANCB DSCC1 CYP19A1 TXNIP ARRDC4 GINS4 IFIH1 HNMT COL15A1 KIF11 HAPLN3 MAN2B1 LRP12 ZNF724 H2BC5 CHRD TACC3 DTL TUBB4B CCDC69 IL4I1 LRRCC1 CDT1 ELFN2 FUS SVEP1 ADGRB2 MEGF10 IDUA NCAPD3 SRSF7 MTSS1 SYNPO2 SFPQ TEDC1 UTP20 CELSR2 H4C11 DLGAP5 HMGN2 MCM5 ACOT1 GRN PLOD1 MYOZ2 HMMR CASP4 RAB33A SMAD9 PLOD2 DNMT1 CDH4 ITGB1BP2 TUBA1B ZRANB3 PDZK1 FMOD TNIP1 CCDC138 SKA3 PFKFB4 CSF3 ZNF561 PBXIP1 CDC25C HJURP NFKBID CMKLR2 SLC8A3 SHISA2 FNDC5 ZGRF1 SLC25A23 PKDCC SLC22A3 DENND2B ZNF670 GALNT5 CEP128 SUSD6 PDCD1LG2 DCAF4L2 PRC1 ZNF425 POLD3 CKS2 SCARA3 H2AX SLC4A8 TMEM170B MCM2 ZNF385C PSMC3IP PRPS2 H2AC13 XIRP1 SGO1 HSPB7 PLXNB1 PIGZ TCIM ZWINT ZNF726 GLYCTK IGIP AURKA FEN1 TUBE1 INHBE RMI1 UBE2S SLX4IP RIPOR3 FAM174A H1-2 CDCA3 PRR15 ST6GALNAC5 CIP2A NKX2-3 BCS1L KIF18A SARAF H2AC21 TRIM59 TCF19 GPX3 TCP11L2 BNIP3L C1S TOM1 LRR1 ADORA2A CHAC1 LYN SCN9A BUB1B UFSP1 PTGIR EBI3 ASF1B ADAM12 HEPHL1 WDHD1 DGKB SQOR ENPEP DEPDC1 ITGB3BP SYCE2 PKMYT1 ARHGEF26 SDC1 DSN1 GFI1 SERPINB10 EME1 NPC1 FGD4 COXFA4L2 TIMELESS EZH2 CCNF NR5A2 ITM2C CHAC2 LMOD1 EXOSC2 HNRNPA3 BCL2A1 IL13RA1 TMEM100 TSPAN5 PHF21A FBXO32 TJP2 KCNN3 INCENP TONSL TAF9B CDH24 MXD3 RFC4 IQGAP3 COL4A1 ANOS1 NUDT1 PGM5 BMP6 DNAJC22 QPCTL CXCL5 MRPS6 SIDT2 FLT1 PPARA CCDC116 KCNQ5 BLM RNF26 CPAP CERS6 ZC3H12A GFOD1 OSGEPL1 CCNB1 NOD1 HSD17B14 TUBB AMPD3 MCM7 RRM2 UBE2C CRYBG1 CKS1B NUF2 ITGAV KIF22 DYNC2I2 TRMU MYBL1 AURKB TOP2A RNF130 PRKAA2 ADAMTS1 QPCT H2AC12 SASS6 RRAD SYNGR2 MSRB3 PLK4 MET KPNA2 H1-4 SUV39H1 AUNIP CRX FILIP1L FANCG PLPPR2 TROAP CMKLR1 EXO1 CSE1L DLC1 GPR68 ATP6AP2 PBK CKAP2 SHISA4 SCG5 ANKRD42 VRK1 NAPRT CLSPN MTFR2 PDLIM3 ENPP1 TICRR HIRIP3 STMN1 ESPL1 STAT4 RAD51AP1 CDC20 AP5Z1 UGDH LMNB1 CCL20 VLDLR KIF20B GPR137C AHNAK SLC11A2 RPL39L ASS1 IGSF8 GABARAPL1 CLDN1 TPCN1 DDX28 H2AC8 PRKCA GPRIN3 CEP55 RNASEH2A SSX2IP BTN2A2 SKA1 KCNK1 CDCP1 H2BC15 ADGRG6 LIG1 H4C3 CDKN3 EEF1AKMT4 TK1 POLA1 TOMM34 HMGB1 FOSL1 POLQ PLK1 FABP5 REXO5 PIM3 COL4A2 CHAF1B ERCC6L PARD3B KIF2C CCNA2 SH3BGRL TRIM6 SPAG5 TRAM1L1 RIMBP3C POLD1 NR2F2 PRMT3 NCAPG GINS2 TMEM86A FLRT3 WDR62 NSD2 SLC9A7 SLF1 MELK SEZ6L2 RBL1 TRIP13 ZHX2 DPP4 QTMAN H3C15 XRCC2 CHAF1A TMSB15B DACT1 KIF18B NUDT15 H2AC20 H4C8 SNX18 MAD2L1 RNASE4 ZNF85 SAMD8 SNRPA FAM47E-STBD1 PTTG1 NPHS1 SLC46A1 HMGA1 C2CD4A FOXRED2 SELENOM GBP2 CENPF TNFSF15 NR4A2 ARHGAP11B CSF1 SPRY1 HAVCR2 OIP5 DIPK1A HMGB3 RASL11B ID4
